Source: Rummagene, which extracts columns of genes from supplementary tables. Genes are given as human symbols even where the study used another organism, and not in the table's order.

Genes (64): ABHD2 BBS2 BRAP C2CD2 CAST CCL22 CCN4 CEMIP COPS3 CYB5R3 DENND2C DHRSX DNAJC19 DNAJC24 ECD EIF2AK3 ELAC2 GABBR2 GEMIN5 GJA10 HCK HEY1 IL18RAP IL19 KCNK7 KHK KLHL42 MCHR2 MDC1 MFN1 MGAT4C MR1 OR10A3 OR10H5 OR1J2 OR2V2 OR4D1 P2RX7 PARD6A PATZ1 PLK1 PPAT PROKR1 RBFOX1 RNASE1 SLC2A14 SLC30A10 SLC9A1 SOX3 SOX8 SRSF5 SSR1 ST6GAL1 SVIL TBCE TLR9 TMCC3 TRIM46 UNC79 XRCC2 ZNF568 ZNF578 ZNF705A ZNF710
Column: oncotarget-07-47620-s002.docx-0-Gene_symbol
Caption: per PCR amplicon. We identified 69 different shRNAs by Sanger sequencing, targeting 66 genes (**Supplementary Table S1**)

Paper: PMC5216966
